Paper: PMC3356135
Gene lists read by software from the paper's tables and supplementary files (Rummagene). Names were converted to human gene symbols, whatever the organism studied; row order is not kept.

Column: fonc-01-00013.nxml--Gene
Caption: CI = 1.0–1.2; Table 3. Further adjusting for cigarette smoking and alcohol consumption (Table **A2**)  Single nucleotide polymorphisms and the risk of head and neck cancer, adjusted for smoking and drinking (exclude Northeast US study)ORP21P53ERCC2MGMTOGG1XRCC1XRCC3MTHFRADH1BADH1CCYP1A1CYP2E1EPHX1GSTM1GSTM3GSTP1GSTT1NQO1
Genes (17): GSTM1 XRCC3 GSTM3 GSTT1 XRCC1 MGMT ADH1B GSTP1 TP53 EPHX1 CYP1A1 ADH1C OGG1 MTHFR NQO1 ERCC2 CYP2E1
